Paper: PMC11685961
Source: Rummagene, which extracts columns of genes from supplementary tables. Genes are given as human symbols even where the study used another organism, and not in the table's order.

Column: 41598_2024_82563_MOESM2_ESM.xlsx-Table_S2-Unnamed_0
Genes (2027): SCN2B CLHC1 TBL1X MRRF YRDC KAZN NDN TIMM10 NPM3 TRIM61 SHF MYL10 IFT52 CNOT1 PYGB TDRP SC5D CCDC149 HS3ST2 CCDC86 GABRD MYEOV ID4 CHURC1 DAPK1 SLC35A4 ZFTA ECPAS NCKAP5L SLC24A3 GRIP1 LRP3 ZNF599 ZNF662 RBM17 NUCLEOLIN NUP188 SFRP2 RAB7B VRK3 SLC12A4 PCDHB4 ZCCHC24 RTL9 TFIP11 ACSS3 NBEA MAGEH1 PSMC2 COA7 CRYAB DLL4 ZBTB47 PCDHB7 FOXP1 ADGRL2 THSD7B MSRB1 ANKRD2 NBPF1 C1orf21 PHB1 IQSEC3 SOX5 ZNF177 FAM90A26 DCLRE1A AARD UFSP2 KIDINS220 FOXF2 TSSK1B XYLT1 MAGED4B EFHD2 STX7 NUMBL IGSF21 LIMS2 POLR1G TEAD4 KPNA6 ZNF667 WWTR1 PITPNM1 HECTD3 OSCP1 ZNF622 SCN8A TMEM132E CDK11B NPAS3 DCLK2 TNFRSF10B TESMIN GTF3C2 GRPEL1 SHISA6 FKBP4 GYG2 TRIB1 MYO1D GCC1 HACE1 ZNF485 POLD3 PNMA8B NSUN2 YARS1 ZNF93 FOXO1 DDX23 SNX21 CRISPLD1 MYL6B HSPB7 GET4 POLDIP2 VPS37B KIAA1586 CRISPLD2 CATSPERT EIF3B PLEKHH2 LPAR4 H1-1 CPT1B RBPMS CCDC28B DGAT1 RAB9B CAP2 PPP1R14A APEX1 TTC39B DNAJC2 IGFBP5 C1QTNF7 SMIM10 CFAP44 IDH2 DOLPP1 VWCE FARSB HECW2 DHX38 FGF9 CSNK2A3 GLIS2 GOLGA8N MED18 SH3BP2 AKT3 APBA1 DDIT4L CNTN6 MYLK4 ELP2 GNAL GSC RAB40A C21orf140 TOMM34 SPATA24 COL16A1 RCC2 VMA12 RYR2 AHCY CNRIP1 SEC23B FAM20A MITF VKORC1 ZNF275 MSANTD2 RILPL1 UBQLN1 GUCD1 SAMM50 CPED1 CCDC54 CCDC80 USP48 ELOVL4 PDGFD GUCY2D USP28 TNFRSF10A RRAGA TSPAN2 CPQ SMAD3 CD200 FBXO2 PCDHB3 TBKBP1 LRRC59 GNPDA2 SLC12A8 DVL2 IGFBP7 DLL1 CKMT1A APEX2 STARD13 GOLGA8H AOC3 GNB3 DNM3 LXN NPHP1 PPP2R2B TRPC4AP ZC3H8 ZNF488 FSIP1 DORIP1 SQSTM1 TNPO3 BTBD19 PDE9A WDPCP MPPED2 ADAMTS10 DKK2 TMEM177 FAM53C INTS4 TOP1MT COX4I2 SGCA STK32B ISM1 CCIN KLF8 PTP4A2 SPIN2B TGFB3 STK40 NEK1 MCC SCARF2 SIPA1L2 BGN SETMAR CHST1 CYP1B1 MFRP SCUBE2 ZNF154 TNNC1 SLC36A1 YWHAE GIPC3 HSPA14 TXLNA LAMB2 FOXD2 ZDHHC13 FARP1 MRPL20 CXCL14 PABPC4L ZNF250 SPATA31C2 PTGIR EFHD1 PTPN21 GJA5 FAM171A2 HMCN1 C1QTNF1 PALLD DPYSL2 LPAR1 JAM3 CHD3 ZNF566 STX8 AKAP1 RHOBTB3 PIP4P2 SLC39A13 DERPC COL15A1 CHRD MARK2 NHEJ1 ZNF692 TRIL MAPK13 ZNF790 MMP19 PHF2 CILP EPDR1 HRNR TMEM225B LIAS ELN CEP72 HIGD1B ECM2 GPR45 EXOSC2 TDRD9 PLCD1 NXPE1 ZNF69 IFT74 KLHL11 DNAAF5 CYP27B1 NBPF8 PYDC5 MEDAG SLC25A37 USP17L4 PKN3 NCALD PDZRN4 ADAMTS18 MYH2 CACNA1G EVA1A ARFIP2 ZNF286A KLF12 OGDH USP30 DHCR24 BAG6 PALB2 WTIP PDGFRL TIGD7 POPDC1 POLE EMILIN1 EMX2 CACNA2D1 GTF3C1 PDE5A BCL7B DUSP19 ZNF827 ZDHHC23 TSPYL4 NIPSNAP3A LRRC4C COX4I1 RNF4 BMERB1 LRRC34 SEMA4C INMT PXMP2 GPR17 PCBD1 MCAT ECHS1 SFXN4 ZFP37 COL6A6 NLGN4X PDGFRA NALF1 ZKSCAN7 DYNC2H1 TYR HDX XKR9 SPATA7 DDX21 ZNF829 PDCL NRXN2 MYL4 ZNF439 TTC8 ZNF300 HDAC1 NRN1L ARMCX4 SHISAL1 FECH ELOA BRCC3 VWF ZNF430 TBCEL TMEM170A TSPAN13 DLC1 FAM228B STX3 SLC25A5 CORO6 ETFBKMT SLC6A1 COX8A DSTYK DRP2 SAP30L PFN2 ORMDL3 SSBP2 TCEAL7 CBR3 SLC6A9 PID1 AGMAT LARGE1 NKD1 PUS7 FBLN2 COX5A CARD14 RAB5C ASNS GASK1B PYGO1 ZNF569 THNSL1 COQ9 SLC9A7 FGF2 PCDHB16 F13A1 NEGR1 SLC12A9 DDAH2 CYP46A1 MEGF6 SPIN2A PDHB BEND5 PAFAH2 HSPA12B RASSF8 TOR4A ELMO2 ZNF763 SMPX TTC21B RBM4B ZFHX4 DEUP1 ARMC2 ZNF846 PRRG3 ZNF501 HOXA4 SHANK1 BORCS7 NDUFV1 ROR2 UGT8 SF3B2 APBB1 COX15 DBNDD1 NUDC DISP1 CNTN1 ANKRD35 SHTN1 PBDC1 UCHL1 LDLRAD4 SNAP29 HMGN1 CABCOCO1 INSL3 LRCH2 RGS14 ORC5 GPR88 CNDP2 FAM149B1 NUDT10 PCDHB11 HPGDS RNASE4 MAGED1 AUTS2 PDCD2L ZNF442 GARRE1 ZNF462 ACOX2 ADAM33 PUM1 SMYD2 FGF10 CCDC102A MAK16 MARK1 NEFL PLPPR5 DNAJC18 CRTAP DTX3 TMEM185A ZHX3 LIN7A NKAPL TIMCC SMIM10L2B CTIF ADGRB2 KARS1 ZNF714 GPRASP1 GLT8D2 MXRA7 CATSPERE AURKAIP1 ZNF239 LSM2 SNX18 CPT2 BCCIP DLG4 CNTNAP1 NR2F1 CLEC11A MAP3K12 SLC25A12 IL4R TMEM91 FRZB CDCA7L ANO3 RPS6KA1 PHKG2 PTPRD LPAR6 ATP5PB NCKAP5 MYH4 PRKD3 TSPAN4 PRR5L BAK1 FAM133A DZIP3 MCRIP1 FAM171B ARK2C HLX BLMH FAR2 NXPH3 ARHGAP8 CDK15 ARSK C1QBP CRYBB3 FAM219B PLEKHA4 CCAR2 HSPD1 WNK3 RNASE3 WDR19 PLPPR2 WDR77 TADA2A FSTL3 FLG AATF ANKFN1 USP6NL PHYHIP LSAMP PGBD1 FAM90A7 PIK3R1 GADD45B FARS2 SEMA5A C2CD2 DZIP1L UTP3 GUCY1B1 GARNL3 CRMP1 FZD10 LRP8 MPDU1 PHACTR2 DCT ZNF711 LIMCH1 GGT5 ZNF415 MAMDC2 HCN2 LNP1 ANO4 CRLF1 WASF3 KCNMA1 OAZ2 CYP2U1 TBX18 PHETA2 ARFGEF2 STXBP5 RMDN2 CPZ RBBP7 ATP5MC1 SEMA6C ANO9 SEC24C RBKS EFEMP1 NOP9 CAVIN3 SMO NFATC2IP FYRD1 ARHGAP22 SELENOH A1BG RTL5 PCDH12 IMPDH1 SMIM12 ANXA6 GLYR1 HABP4 CRBN SALL2 TRO ZNF660 NCAPH2 GSR MPDZ MAP2K5 DDX54 SHISA2 ENTPD1 FNDC4 ADD2 MRPS18B MYOZ3 RTL3 GSDMB CDH19 IFT172 SUSD5 GPR26 CTSF TUFM MMACHC PRMT5 ARMCX1 CANT1 EIF3C ARL3 UTP4 CPT1A RBM28 TAC1 PCDHGA3 ETFB MAGI2 ZNF728 VCF2 WDR35 ZNF132 MRGPRF EFS AOPEP PCDHB13 CD93 TBX19 GNB5 C1S TMEM186 CCHCR1 DIP2C MREG FBXO8 BMPR1A TCIRG1 ATAD3B MKX COMP PCSK5 RAD23A GNG11 GPR85 XPNPEP1 POLD2 INHBB PTPN13 FMO2 ZNF90 GPR173 DIS3L SRRM3 ZNF99 GPRASP3 MATN2 ATP8B2 NTNG2 TMEM119 PRRC2A DIPK2A UST GLI2 BCL2L12 PTPRM C1GALT1C1L CPE AMOTL1 PHLDA3 PLET1 CLN5 SLC25A10 RGS22 MN1 PDE1A C1QTNF2 RBM15 SEC14L2 HSP90AA1 UQCRC1 RAB6C MYH11 CNOT11 MGARP ZNF423 KLHL3 PXDC1 NECAB1 CLK3 PTPDC1 TNS3 MAZ ARHGEF4 TCF4 MRPL52 FBXL3 SDC2 MXRA8 RNF114 ZFYVE1 DKC1 UTP18 TWIST2 MLLT3 PRAF2 UNC5C ELK1 COASY ZBED1 HNRNPL TRPC3 LARP4B DZIP1 MORN4 ABCG2 LRRC8B ARMCX2 GLIPR1L1 CTSK C2orf76 BCAN FIBIN SNCAIP ST3GAL4 THPO TLN2 SET CPEB1 TLCD5 CHST10 ZNF791 TXNDC5 CSMD1 YTHDF2 WNT7A EYA2 GPR68 MEN1 CCDC146 SV2A TSTD2 ODC1 ZSCAN26 RUSC2 ABCB9 TUB CABP4 C8orf48 MOB3B PLSCR3 CYBRD1 PMS2 TENM4 IRAK1 POLR3K SMPD1 METTL17 NEK10 PRPS2 DPY19L3 APBA2 PAQR4 TMSB15B LMO4 LYRM4 TNS1 MTIF2 ZNG1E CYGB HOOK1 PRMT2 C9orf153 ITIH3 CHRNA3 ZFP92 EFCAB10 MKRN1 ITM2B LUZP2 SYNPO2 ZNF502 SMCO3 ZNF25 ZNF81 PDZD4 CD302 PCDH18 MTSS2 GPC2 IRX6 ARL10 MMP16 RUNX1T1 EVC CD248 CNPY4 ENG PRPF19 ATP8A2 CCN1 KCNJ12 CCDC92 PLXDC2 BRD3OS FMO3 PDZRN3 PKDCC SHROOM4 GTF2IRD2 PHC1 TRIM41 PAMR1 NLGN3 EGFLAM TSR1 TMEM130 RGS8 PCDHB6 MICU3 RNF217 DNM2 PHKA1 DNM1 ZNF197 TTLL1 GPC1 PBX2 ZMAT4 NKD2 PIGBOS1 ARMCX3 CHCHD3 PGAM5 PER3 TENM2 IGFBP3 FIG4 ROBO2 WDR82 C19orf44 CRCP SFRP4 WIPI2 ZNF18 WASF1 SLX4IP LOXHD1 SLC27A4 NSMCE3 LZTS1 FAM43B DHX15 FAF1 HSD17B14 MAGEL2 SELENOM TRUB2 CD99L2 NR2F2 TCF21 RSBN1L ZSCAN18 PLEKHG1 CCT8 CCDC7 FIGN NADK ZNF780B GALNTL6 VSTM4 CPT1C NPAS4 HNRNPAB BBS2 STARD9 ZEB1 CD2BP2 SLC5A6 EPOP MORN1 NT5DC1 BRI3BP FADS2 MIEN1 MRAS HOXB4 ANKRD42 MAN1A1 LRP1 NT5C3A HAPLN4 CGREF1 IMP4 TBC1D19 EXTL1 PPIF MDH2 ARHGAP20 RCBTB2 DCLRE1C TRIM24 MMP17 TUBE1 BRD2 PGR RNF152 CD99 NUDT8 LRBA HNRNPA1L2 SERPINA11 ARHGAP28 CFH ROBO3 PPP1R3C CEP162 ACO2 TRAP1 IMMT CRIM1 FAM161B SRPK1 BABAM1 PNMA2 IGIP LTC4S ITGBL1 KLHL29 TSKS PPCDC FASTKD4 PTGER2 ZNF835 DIO3 CPXM2 DNAJA3 CCDC171 EDA KIAA0825 CDC20B OR9A4 SMAGP PDK3 PSMD2 PRKG1 XPC BICD2 MOXD1 GINM1 FGF7 PLPP3 ZNF618 MINAR1 GOLGA6L4 WDR48 ELOVL7 EIF2AK1 LSM12 BATF TCP11L1 ARF3 NBPF15 KERA NFIX NIPSNAP1 HTATIP2 GPX7 KCNK2 MEST RBM24 ZNF799 DCHS1 ABTB3 MEOX2 ROR1 NSUN5 MTHFD1 USP50 SYN3 PPP3CB TOMM70 HOXA2 SNED1 NFATC4 TCHH TCEAL3 ZNF664 AP1M1 ZNF570 ZNF486 DRG1 JHY PARP1 RCCD1 ZNF436 DNPEP FBXL17 MAB21L2 CCDC28A DYNLT5 ZNF709 SOBP TRAM2 MAP6 ZBTB20 SEPTIN8 LY6H SUCLG1 GLT8D1 REM1 ARHGEF33 SMYD5 C14orf132 TAF7L TSHZ2 PRKCZ ZNF780A ASL GTF3C5 KCMF1 DAAM2 ZNF559 RAB3B RTCB ANKEF1 THEM5 ATP5MF RRP1 DHRS13 SNX5 CSRP2 ISLR2 MSX1 PTPRG FGF14 ZFP90 HINT1 FAM229B PNMA8A DDX52 LYPLA2 MSTN HSPA9 TSPYL5 DNAAF9 ADGRD1 RASSF3 TTC28 SYNPO RGS11 GNAI1 FBXO7 ACP1 PJVK C5AR2 ADCY2 TOM1L1 PODN CFI SUMF2 C8orf33 ZFP14 HSPB2 SLC25A14 FOXF1 OR51B4 SPSB1 TMEM240 FZD7 SLITRK3 C1orf54 ZNF853 PDGFRB KLHL8 NARS2 FBLN7 E2F4 ZNF571 SPEF2 COX7B ABCC4 SPATA18 NDUFAB1 SH3BGRL CMYA5 SNU13 PRICKLE2 EIF4G1 PEF1 PLEKHG4B MYL3 AOC2 ANKRD6 TWNK DCN ARHGEF17 WDR3 NAALADL1 IGFBP4 IFT46 LDB1 MAN1C1 LONRF1 NTF3 PRELP SMIM40 RFTN2 HOXB2 STXBP4 RANGAP1 TBC1D16 MAEL ZNF431 PSPH JDP2 MMP23B FOXO3B AR USP11 MYOZ2 BOC HEY2 GLRB LAMP5 SAMD1 TKT FBXL22 SYTL2 ZFPM2 NUPR1 KCNT2 DOK6 LMOD1 CLN3 METTL24 RFPL4B GDF11 PEAK1 BBOF1 UQCRC2 PSMB6 COPZ2 EWSR1 COG4 GPR162 PPP1R14C ADD1 GAB1 ITGA9 IL1R1 RPS6KB2 PINLYP SLC16A2 CDH20 TCEAL4 SPON2 SNX1 CC2D2A MYH8 EIF1 ADAM22 GUCY1A1 CELF6 CASP10 CNNM4 ERMAP ULK2 ACVRL1 ARNT2 EML2 CLCN3 CCDC144A CTCF DOK5 GPR63 CIAPIN1 ZNF333 HMCES ITPR3 CCDC134 RSPH9 ACAD11 TTC3 MTRR ZNF85 GLB1L GOLIM4 IRAG1 CNTN4 TTC23 SH3BGRL3 SENP7 TM6SF2 RHOBTB1 PPM1G FAM168A SPATA2 TXNDC15 H1-2 ADNP2 DRC11 ABHD11 GALNT13 MAGEE2 KRT18 PPP1R26 PNMA6A CPXM1 PSMB3 TXNL4B MAN2B2 RBCK1 FLG2 IL13RA2 CMC2 UQCRFS1 GSTA4 PRKD1 SMARCE1 YPEL4 NME5 GAP43 APRT GAREM2 LRP4 SQOR BMPR1B TCF20 HECTD2 MDGA1 MACROH2A2 ADAMTSL1 HNRNPF SH3RF3 PMM2 SPATA33 CD44 NIT2 WDR5 ZNF564 RARRES2 PPIL1 ROBO1 COMMD6 WNT11 FAM78B SLC22A11 POLD4 OMD PSMD3 EBF4 GSG1L ZNF512 KLF14 CLDN11 SPEG DHODH AFF2 CAMK1G WWC3 VARS1 FXYD6 RECK ATP5MC3 PURG BCHE TLL2 MEX3B PIEZO2 ADAM32 SNPH ATL1 GREM2 C1QTNF5 BDH2 TMEM221 ACLY TMEM204 GCLC LACTB2 TICAM2 PCDH19 PODNL1 SESN3 GALR1 FBXO17 PMPCB USP10 DDX31 GRID2 MSC TRPC1 ZIM2 ZBTB4 B3GALT5 MID2 FSHR DSEL TMEM260 GCM2 DCAF12L2 XRCC6 SSPN ZFP62 ZNF573 ZNF555 SUMO4 SHC4 NUDT11 ID2 ENTPD6 ZNF287 SLC35D3 CEP112 SNRPD3 PMEL WDR74 RORB NINJ2 EIF2B2 KLHL9 TRIM6 NRDC CYP11A1 PFDN6 CFAP69 POU6F1 TTC21A RBPMS2 HPX HEPH HOXA5 SDHB CHST14 KCTD7 OCA2 GPSM1 PABPC5 GSTM5 TMEM242 SMARCD3 CCDC184 ZNF98 FMO4 BUD23 ILKAP COX7A1 ZC4H2 DEFB109B KATNA1 CENPS ILDR2 SEPTIN4 OLFM2 ALDH1L2 H2BW2 RARB EFNB3 ANGPT1 BICC1 STARD7 DACT3 YEATS4 AMOT PRSS35 SCARA3 KLHDC1 LRRN1 SLC17A7 LRRC49 HGF DDI2 FGF18 EYA4 GAS7 KIF7 LRPPRC ZNF768 SAMD11 NDST1 CIBAR1 KIRREL1 PALM BMP8A NRSN2 DET1 ZDHHC15 PDE1B OLFML2B KIF3C AMOTL2 ANKAR KCNE4 LAMA2 SNRPN LAS1L HSPA4 ADGRA2 NAV3 CTSO SERPINE2 TMEM35A SYTL4 PEG3 PBX3 EDA2R POLI RCAN2 TCEAL8 ZNF354C TSPAN9 ZNF575 PRTG RNF144A BHLHE41 OLFML3 PDCD11 PYCR2 GOT2 USP17L1 ST6GALNAC6 ACVR2A AUP1 VDAC3 ZNF568 P3H3 GOLGA8K CLIP3 PLPP7 JPH3 ENOX1 FAM151B TNFSF12 MAP3K9 ZNF470 LOC730098 CENPP RAD9A FBLN1 TSACC SMAD4 IARS1 CC2D2B ZMAT3 C1orf216 CYTH3 ZC3H12B DCHS2 PAK4 ABI2 EVC2 SHISA4 RPP38 SNTA1 TUSC1 BIRC7 PAM BBS9 TET1 SH3D19 AP2B1 SLC2A9 SEMA6D AXIN1 GOT1 NACAD PSME3IP1 TMEM109 KSR2 SLC15A5 NACC1 PSMB7 AVL9 IGFBP6 STRA6 NUP98 ZNF385B GTF2E2 RNF150 ZNF254 MAGEE1 ECRG4 LOXL1 ITPA PPFIA2 EIF5A NOTCH2 FMO1 SEC22C F2R PTGER3 SIAE GTF2H5 IPO4 GNL2 SNX30 MYO18B SRSF4 RASL11B AXIN2 FMOD PTH1R NCAM2 TTC7B CILP2 ARPC5L ZNF135 NKIRAS1 KRABD2 STAT3 ZNF491 LURAP1 CRTAC1 KLHDC8B BLID STK26 DCAKD LRRC32 EIF3I FBXL7 AKR1B15 ZNF382 RTN4RL2 UQCRH MLX VASH2 TMEM171 HPCAL1 LINGO1 POLR1B STARD3 SORBS1 GART RBM47 FAM241B MYH1 CCN5 NEXN MEIS3 SDK2 KCNIP3 PARL MTHFD2L SPECC1L CCDC30 CYC1 IL17D PKIA IDH3A GFM1 NFYB AIFM1 DNAJC11 RAB3IL1 TMEM144 FGFR1 VEGFB KIF21A C19orf12 U2AF2 SLC3A2 PCOLCE KANK2 ADO USP17L7 NPTX1 IL15RA SH3PXD2A CSRNP3 GSTO2 RRAGB C3orf70 TCEAL1 TTBK2 AKAP12 MYO15A ISLR PTCD3 CC2D1B ELAVL2 NAP1L3 PKP2 CNOT9 ZNF214 BCLAF3 ETFRF1 ETFA CEBPG CCDC89 CALHM2 GNPDA1 DTWD1 CNKSR1 ASAP3 EFEMP2 FRMD8 DDX56 CCDC3 ANO2 ZNF843 VPS35L LETM1 C1R CCN2 ATP1A1 HCFC2 EID1 STMN2 BRMS1 PLCG1 MAGED2 CORIN MRPL36 ANKZF1 HHIP HTRA3 WDR43 USP17L15 TRIM25 EIF3CL ZNF668 ZNF362 ITSN1 SGCG ZNF730 HOXD4 CAPN7 DYNC2LI1 JAKMIP2 ZNF546 ENPP1 FLOT2 CDCA7 TEKT3 UIMC1 C3orf18 RNASEL RRP12 GAS6 SAMD14 SPART MFN2 SERPING1 HOXB3 PKD2 STRIP2 BSDC1 TBC1D12 GRID1 FUBP1 MRPS30 ARB2A ALDH1A3 AFG1L RBSN IFTAP ELFN1 PRR13 ZNF583 HOXC5 BRSK1 DESI1 PIM3 PPA1 MOGS ZNF624 PRPH2 MIOS SLC1A7 AMPH FAM162B CDO1 RAI2 KRABD4 HDGFL3 TMEM200B UBTD1 MTG2 FAM180A ENPP2 PES1 PNOC EPCAM DNAJC5 MKKS MSH5 PDZD2 GUCY1A2 MIEF1 MAB21L1 VWA3B FOXS1 CYP7B1 MATN3 RNF180 SGCD CCDC170 ZNF565 CTPS1 B3GNT9 CHCHD2 SVEP1 TNN AVPR1A ACYP1 NPHP3 CHIC1 SRRM5 TMEM215 MFGE8 HOXD8 CCDC8 SYT11 ATP5F1B ASIC1 GNB2 ZNF676 OARD1 SSC5D DMGDH ADGRE5 SNRPD1 DKK3 SMAD9 APH1B MDFIC LIX1L PHLDB1 CS CDKN2B ZNF391 DRD4 CNP SYDE1 POGLUT2 LCA5 ZNF625 ASPN PCDHB15 DEPTOR ZNF610 HSPA12A NOB1 SDHA PDE3A ST3GAL3 PROS1 ART5 PRICKLE1 CLNS1A NDNF LHFPL6 RNPS1 ZFP2 CLIC6 PDF PACSIN2 IGDCC4 GASK1A AZIN2 LRRN4CL SPON1 POMGNT2 MAPKBP1 RERG HSF2 EFL1 DDX39B KHDRBS3 SNRPC KRT8 TMEM164 PPP1CA ABCF1 UPP2 SERPINF1 HARS1 CDH8 ISCA1 ZNF506 GALNT17 RNF146 GRP NEO1 PGF SNX25 ATP5IF1 HIC1 PXYLP1 XPO6 GDF6 SCML1 ZNF521 DPYSL4 PDLIM2 CADM1 TAFA5 TK2 TRAM1L1 EHD3 ZBTB46 CLPB CLSTN2 HYDIN SVIL EIF1B SLC46A3 PLA2G5 SF3A3 ITM2C LDB2 AHCYL1 CDKN1C HACD4 CCDC13 ZNF248 DHFR2 SMAD7 ATG16L1 GABRB2 RBMS3 ARHGEF9 SEPTIN5 OLFML1 LTBP2 TOMM22 CASP7 DIXDC1 SLC52A2 OTUB1 CX3CR1 CAPN11 ZNF208 LEF1 METTL2B MAP1LC3A ZNF195 KCNA1 DLEC1 B4GALNT1 ARHGEF25 AZI2 RTL8C ADAT2 FAM110B GLI1 CDC14B EBP PDHA1 NT5DC2 NRK IHO1 ZNF396 DARS2 PLPPR4 C8orf88 IFFO1 DPH2 TOB2 PRDM5 RBM43 UBE2QL1 MAGED4 SORCS2 ZNF345 KRABD1 LRRC47 GRINA STON2 METTL25 CATSPER3 FGD1 NOP14 NALCN PCDHGA2 SPATA32 PCDHB12 ZFP28 PRDM6 TMEM200C HOPX PSMB10 ENTR1 FZD5 PCDHB10 CES1 NEFH BZW2 HECA MYO1H SRRT CSPG4 ANKH GOLGA8O EXT2 TMEM178A SULT1C4 PITRM1 ZDBF2 PTGFRN PLSCR4 FZD8 CHRFAM7A TEF SGCE NFE2L3 LRRC17 UTP11 RICTOR DPAGT1 SERP2 PRIMPOL TNFSF18 RTL8B WT1 TMEM117 SERPINB1 MRPL39 TRIM56 SLC25A48 ZCWPW2 ARL6IP1 THBS3 ZNRF1 ZFP30 MTOR EML1 PNP DNAI4 KLHL20 TENT5A PLXND1 CAPS2 PKIG DAZAP1 ZNF879 FGD5 NKAIN4 PTN SF3B3 LAYN GPR161 ARMH4 SMOC2 NBPF9 MAP1A ZNF563 PPIA ZNF883 TEX26 CCDC85A LZTFL1 FZD2 PCDHB2 CKMT2 ATP10D ZNF443 ATP6V1G2 NOC2L PRELID1 DACT1 SAMD10 VASN TRIM11 BBS4 MRPL37 VPS52 RNASE8 CEACAM19 DIPK1C BEND3 FAT4 APCDD1 BCKDHB
